Source: Rummagene, which extracts columns of genes from supplementary tables. Genes are given as human symbols even where the study used another organism, and not in the table's order.

Genes (5): ACAN, CCL2, GAPDH, MMP13, SOX9
Column: mmc1.docx-3-Gene

Paper: PMC12159505
